Paper: PMC5796890
Gene lists read by software from the paper's tables and supplementary files (Rummagene). Names were converted to human gene symbols, whatever the organism studied; row order is not kept.

Column: table_1.xls-Foglio1-Unnamed_4
Caption: Click here for additional data file
Genes (6): ARFGEF3, CD70, CHAF1A, IGSF22, MRPS9, SARS2
